Paper: PMC2873968
Gene lists read by software from the paper's tables and supplementary files (Rummagene). Names were converted to human gene symbols, whatever the organism studied; row order is not kept.

Column: 1472-6769-10-5.nxml--Unnamed_0
Caption: the specificity of this series of compounds, a kinase profiling experiment was conducted on CID75567**3**  Kinase profiling report for CID755673KinaseKDRMAPKAPK2MARK1METMSK1p38ap70S6KPAK2PDGFRαPDK1PIM2PKAPKCηPKCγPKCθPKCζPKD2PKG1αPKG1βMK5/PRAKRSK1SGK1SRCSYK
Genes (14): AKT1, AKT2, BTK, CAMK4, CDK2, CHEK1, CHEK2, EGFR, FGFR1, FLT3, IGF1R, IRAK4, MAPK9, RAF1

Column: 1472-6769-10-5.nxml--Unnamed_2
Genes (13): KDR, MAPKAPK2, MARK1, MET, PAK2, PDK1, PIM2, PKD2, RPS6KA1, RPS6KA5, SGK1, SRC, SYK
